Paper: PMC10230275
Source: Rummagene, which extracts columns of genes from supplementary tables. Genes are given as human symbols even where the study used another organism, and not in the table's order.

Column: fonc-13-1176868.pdf-1-Gene_1; fonc-13-1176868.nxml--Gene_1
Caption: Somatic alterations frequently observed in malignancies and variants of unknown significance were discovered (see **Table 1**)  Results of somatic alterations and variants of unknown significance found in patientBRAFIGF1RPTCH1SDHACDKN2A/BIRS2RAF1EPHA3NF1RB1FGF10PARK2RICTOR
Genes (12): IGF1R, RICTOR, PRKN, FGF10, BRAF, EPHA3, PTCH1, NF1, SDHA, RAF1, RB1, IRS2
